Source: Rummagene, which extracts columns of genes from supplementary tables. Genes are given as human symbols even where the study used another organism, and not in the table's order.

Genes (6): MARCHF6 RAPGEF2 SAMD12 STARD7 TNRC6A YEATS2
Column: medgen-33-4-medgen-2021-2100.nxml-Table_2-Gene_name

Paper: PMC11006339
